Source: Rummagene, which extracts columns of genes from supplementary tables. Genes are given as human symbols even where the study used another organism, and not in the table's order.

Genes (6): MMP2, ESR1, INS, PTGS2, MMP9, BCL2
Column: v1.xml-Table_1-Target_Name

Paper: PMC13598746
